Paper: PMC12971403
Source: Rummagene, which extracts columns of genes from supplementary tables. Genes are given as human symbols even where the study used another organism, and not in the table's order.

Column: Table2.xlsx-CAF1_vCAF-Gene
Genes (574): A2M, ABCC9, ABTB1, ACAN, ACTA2, ACTG2, ACTN4, ACYP1, ACYP2, ADA, ADAMTS1, ADAMTS10, ADAMTS4, ADAMTS9, ADAP2, ADCY3, ADCY4, ADCY6, ADGRA2, ADGRE5, ADGRF5, ADGRL2, ADIRF, ADRA2A, AFAP1L2, AGAP1, AGRN, AGT, AGTR1, AJUBA, AKAP1, ALDH16A1, ANGPT1, ANGPT2, ANKRD29, ANO1, APOBEC3G, APOLD1, ARHGAP10, ARHGAP15, ARHGAP17, ARHGAP26, ARHGAP29, ARHGAP42, ARHGAP44, ARHGAP6, ARHGDIB, ARHGEF10L, ARHGEF17, ARHGEF2, ARHGEF6, ARHGEF7, ARID5A, ARPC1A, ARPC5, ARRDC2, ASAH1, ASAP2, ATF3, ATP1A2, ATP1B2, ATP2B1, ATP2B4, ATP5F1B, ATP8B1, AVPR1A, B3GNT2, BAHCC1, BCAM, BCAS3, BCL2L1, BORCS6, BST2, BTG2, C1QTNF1, C1QTNF2, C4A, C4B, CABIN1, CABP1, CACNA1H, CACNB2, CALCRL, CAMK1, CAMK2G, CAMK2N1, CAP2, CASQ2, CAV1, CAV2, CAVIN2, CAVIN3, CBFA2T3, CCDC102B, CCDC3, CCDC86, CCR10, CD151, CD36, CD4, CD59, CDC42EP4, CDCA7, CDH6, CDK18, CDKN1B, CDS2, CFL2, CHN1, CHST2, CISH, CLMN, CNN1, CNNM2, CNTNAP1, COBLL1, COL18A1, COL4A1, COL4A2, COMMD7, COX4I2, COXFA4L2, CPM, CRIM1, CRIP1, CRIP2, CRTC3, CRYAB, CS, CSPG4, CSRNP3, CSRP1, CSRP2, CTSC, CYFIP2, CYGB, CYP4X1, DAAM2, DAB2IP, DBNDD2, DEPP1, DGKG, DIPK1A, DKK3, DLX5, DMD, DNAJB5, DOCK10, DOCK11, DOCK6, DOCK8, DPY19L2, DSTN, DTNA, EBF1, EBF2, ECE1, EDNRA, EFHD1, EGFL6, EGFLAM, EHD2, EML2, ENDOD1, ENPEP, EPAS1, EPB41L1, EPHA2, EPHA3, EPS8, EPS8L1, ESAM, ETS1, ETS2, EXOSC5, EZR, FABP4, FADS3, FAM162B, FAM241A, FAT1, FBLIM1, FBXL13, FCHSD2, FCMR, FDFT1, FGD4, FGF13, FHL5, FHOD1, FILIP1, FILIP1L, FKBP4, FKBP5, FMO3, FOXC2, FOXN2, FOXS1, FRK, FRMD3, FRMD4A, FRY, FRZB, FZD4, G0S2, GABRD, GAMT, GBGT1, GBP2, GBP4, GJA4, GJC1, GMFG, GNAI1, GPAT2, GPR176, GPR20, GPR4, GPRC5B, GPRC5C, GPSM3, GPX3, GRID1, GRIP2, GRK5, GUCY1A1, GUCY1A2, GUCY1B1, HAAO, HACD1, HDAC5, HES4, HEY2, HEYL, HIGD1B, HIP1, HIPK2, HLA-A, HLA-B, HLA-C, HLA-F, HLX, HOPX, HRC, HRH2, HSDL2, HSPA2, HSPB8, HTATIP2, HVCN1, ICAM2, ID3, ID4, IFIT2, IFIT3, IFITM1, IFITM2, IGFBP7, IL17RE, IL34, INF2, INKA2, INPP4B, IRAG1, ISYNA1, ITGA1, ITGA3, ITGA4, ITGA7, ITIH5, ITPK1, ITPR1, JAG1, JAK3, JARID2, KALRN, KCNA5, KCNAB1, KCNE4, KCNJ8, KCNMB1, KCNS3, KIAA0040, KITLG, KLF11, KLHDC8B, KLHL23, KRT18, LAMA3, LAMA5, LAPTM4B, LBH, LCLAT1, LCP2, LDB3, LDLRAD3, LGALSL, LGI4, LHFPL6, LIN7A, LINGO1, LMOD1, LRRC32, LURAP1L, LYPD1, LYSMD2, LZTS1, MAGI1, MAP1B, MAP2, MAP2K1, MAP3K20, MAP3K7CL, MAP7D3, MAPRE2, MARK1, MAT2A, MCAM, MCM3, MEF2C, MEF2D, MEOX2, MFGE8, MGAT5, MGLL, MGST2, MICAL1, MIF4GD, MOB2, MOCS1, MPRIP, MRGPRF, MRPL32, MRTFB, MT1A, MT1F, MT1M, MTHFD2, MTHFD2L, MTHFR, MYBBP1A, MYC, MYH11, MYL9, MYLK, MYO1B, MYOM1, NAB1, NACC2, NCK2, NCKAP5, NDRG2, NECTIN1, NES, NET1, NEURL1B, NFASC, NGF, NIBAN1, NOL3, NOTCH1, NOTCH3, NPNT, NPY1R, NR2F2, NR3C1, NRARP, NRGN, NRIP2, NRP1, NT5DC1, NTN4, NUDT4, OLFML2A, OR51E1, P2RY14, P3H2, PABIR1, PACSIN2, PAG1, PARD6G, PARM1, PCDH1, PDCL3, PDE1A, PDE1B, PDE3A, PDE5A, PDGFA, PDGFRB, PDK4, PDLIM1, PEAR1, PELI1, PGF, PGGHG, PGM2, PGM5, PHLDA1, PHLDA2, PHLDB2, PI15, PIP5K1B, PLA2G4C, PLAC9, PLCE1, PLCL1, PLEKHA2, PLEKHG2, PLEKHG3, PLEKHH3, PLN, PLPPR4, PLXND1, PM20D2, PNPLA2, PNRC1, PODXL2, POLD2, POPDC2, POR, PPARG, PPFIBP2, PPM1L, PPP1R12A, PPP1R12B, PPP1R14A, PRKAR1B, PROCR, PRR16, PRXL2A, PSME1, PTGDR, PTGIR, PTK2, PTMA, PTP4A3, PXDNL, RAB20, RAB6B, RABGAP1, RAP2A, RAPH1, RARB, RASD1, RASD2, RASGRP2, RASL11A, RASL12, RASSF4, RBPMS2, RCAN2, RCSD1, RELL1, REM1, RERG, RERGL, RGL3, RGS5, RHOB, RILPL2, RNF152, RNF180, ROCK1, RRAD, RRS1, RSU1, RTN2, S100A3, S100A4, S1PR3, SBSPON, SCIN, SCN4B, SELENBP1, SEMA4B, SEMA4C, SEMA5B, SEMA6D, SERPINI1, SGCA, SH2B3, SH2D3C, SH3RF1, SIAE, SIDT2, SLC12A2, SLC25A4, SLC25A5, SLC29A1, SLC38A11, SLC44A2, SLC6A9, SLC7A2, SLC7A5, SLC8A1, SLCO1C1, SLCO3A1, SMAP2, SMG7, SMIM12, SNCG, SNRK, SNTA1, SOD3, SORBS1, SORBS2, SORT1, SOX13, SOX5, SPARCL1, SPEG, SPRY4, SRGN, SSTR2, ST8SIA4, STEAP4, STK38L, STOM, SUSD2, SUSD5, SYNE2, SYNGR2, SYNM, SYPL1, SYT11, TACC2, TAGLN, TBC1D1, TBX2, TDO2, TESC, TFPI, TGFBI, THBD, TINAGL1, TIPARP, TM4SF1, TMC6, TMEM120A, TMEM131L, TMEM38B, TMEM47, TMEM74B, TNFAIP1, TNFAIP8, TNS2, TP53INP2, TPM2, TPPP3, TRAK1, TRIM47, TRPC6, TRPV2, TSC22D1, TSPAN12, TSPAN14, TSPAN15, TTLL7, UBA2, UGCG, UTRN, VASN, VASP, VPS13D, VSIR, WFDC1, WWP2, YPEL2, ZBTB16, ZEB2, ZFHX3, ZNF385A, ZNF641

Column: Table2.xlsx-CAF2_mCAF-Gene
Genes (1834): AAAS, AAK1, ABCA1, ABCA10, ABCA2, ABCA6, ABCA9, ABCB8, ABCC5, ABCD3, ABCD4, ABI2, ABL2, ACACA, ACADVL, ACAP3, ACER3, ACIN1, ACVR2A, ADAM10, ADAM12, ADAM17, ADAM19, ADAM33, ADAMTS10, ADAMTS12, ADAMTS14, ADAMTS2, ADAMTS4, ADAMTS6, ADAMTS7, ADARB1, ADCY3, ADCY6, ADCY7, ADGRE5, ADGRL1, ADGRL2, ADK, ADPGK, AEBP2, AFF1, AFF4, AFG3L2, AFTPH, AGAP3, AGFG1, AGO2, AGO3, AGPAT4, AGRN, AHCTF1, AHI1, AKAP11, AKAP13, AKAP17A, AKAP9, AKT2, AKT3, ALG13, AMDHD2, AMPD2, ANAPC1, ANAPC2, ANAPC4, ANAPC5, ANAPC7, ANGEL2, ANKFY1, ANKIB1, ANKLE2, ANKRA2, ANKRD10, ANKRD11, ANKRD12, ANKRD13A, ANKRD13C, ANKRD13D, ANKRD17, ANKRD26, ANKRD28, ANKRD36, ANKRD36B, ANKRD36C, ANKRD49, ANKRD50, ANKRD52, ANKS3, ANO1, AP1G1, AP2A2, AP3B1, AP3M2, AP4M1, AP5M1, AP5Z1, APBB2, APBB3, APOL2, APPBP2, APPL2, AQR, ARFGAP1, ARFGAP2, ARFGEF1, ARGLU1, ARHGAP10, ARHGAP12, ARHGAP17, ARHGAP18, ARHGAP21, ARHGAP24, ARHGAP28, ARHGAP31, ARHGAP32, ARHGEF1, ARHGEF10, ARHGEF12, ARHGEF17, ARHGEF40, ARHGEF7, ARHGEF9, ARID1B, ARID2, ARIH1, ARIH2, ARMC8, ARMC9, ARNT, ARRDC1, ASAP1, ASAP3, ASCC3, ASH1L, ASPSCR1, ASXL1, ATAD2B, ATAD3B, ATE1, ATF2, ATF6B, ATF7IP, ATG14, ATG2B, ATG4B, ATM, ATOSA, ATP10A, ATP10D, ATP11B, ATP13A1, ATP13A3, ATP2B4, ATP2C1, ATP6V0A1, ATP6V0A2, ATP8B2, ATP9A, ATP9B, ATRX, ATXN1, ATXN2, ATXN2L, ATXN3, AUTS2, AVL9, AZIN2, BACH1, BAZ1A, BAZ2A, BAZ2B, BBS2, BBS4, BCL6, BDP1, BICC1, BICD1, BIRC6, BIVM, BLTP1, BMP1, BNC2, BOD1L1, BPTF, BRAT1, BRD10, BRD8, BRD9, BRWD1, BSDC1, BTAF1, BTBD19, BTBD7, BTN2A1, BTN3A1, BTN3A3, C1RL, C2CD2, CABIN1, CACNA1C, CACNA2D1, CACNB3, CADPS2, CALCOCO1, CAMK2D, CAMSAP2, CAND1, CAPN7, CARS2, CASP8AP2, CBFA2T2, CBL, CBLB, CC2D1A, CCAR1, CCDC102B, CCDC14, CCDC144A, CCDC57, CCDC66, CCDC88A, CCDC93, CCN4, CCNH, CCNL1, CCNL2, CCNT1, CCNT2, CCS, CD109, CD2AP, CD46, CDADC1, CDC14B, CDC16, CDC25B, CDC42BPA, CDC42BPB, CDH11, CDK10, CDK12, CDK13, CDK14, CDK17, CDK5RAP2, CDK5RAP3, CDK6, CDK9, CDKL5, CELF1, CEMIP, CEMIP2, CENATAC, CENPC, CENPT, CEP104, CEP112, CEP164, CEP170, CEP290, CEP350, CEP83, CEP85L, CEP95, CERT1, CFLAR, CHD1, CHD2, CHD3, CHD6, CHD8, CHD9, CHFR, CHM, CHORDC1, CHPT1, CHRD, CHST15, CILP2, CLASP1, CLASP2, CLASRP, CLCC1, CLCN3, CLCN7, CLIP1, CLK1, CLK2, CLK4, CLMN, CLOCK, CLSTN3, CMTM4, CNOT10, CNOT2, CNPY2, CNST, CNTLN, CNTN4, COA1, COBLL1, COG1, COG3, COG4, COG5, COG6, COG7, COL11A1, COL12A1, COL16A1, COL27A1, COL5A3, COL6A3, COL7A1, COLGALT1, COMP, COPS7B, CPLANE1, CPNE8, CPSF1, CPSF6, CPSF7, CPT1A, CREB3L2, CREBZF, CROCC, CRY2, CRYBG3, CRYZL1, CSAD, CSNK1D, CSNK1E, CSNK1G2, CSNK1G3, CSTF3, CTDSPL2, CTIF, CTNND1, CTTN, CUL3, CUL4A, CUL5, CUL7, CWC25, CWF19L2, CXXC1, CYB561, CYLD, CYP20A1, CYP4V2, CYP7B1, CYRIB, CYTH1, D2HGDH, DAAM1, DAPK3, DAZAP1, DCAF10, DCAF16, DCAF5, DCAF8, DCBLD1, DCBLD2, DCHS1, DCLK1, DCP2, DCTN5, DCUN1D4, DDHD1, DDHD2, DDX10, DDX17, DDX19A, DDX39B, DDX42, DDX5, DDX52, DDX56, DDX60, DDX60L, DELE1, DENND2B, DENND4C, DENND6A, DERL3, DGCR8, DGKH, DGKZ, DGLUCY, DHDDS, DHX16, DHX32, DHX36, DHX8, DIAPH2, DICER1, DIDO1, DIP2A, DIP2B, DIP2C, DIS3, DLC1, DLG1, DLG5, DMPK, DMTF1, DMXL1, DNAJB14, DNAJC13, DNM1, DNM1L, DNM2, DOCK1, DOCK5, DOCK7, DPH7, DPP8, DPP9, DPY19L3, DPY19L4, DPYD, DROSHA, DSE, DST, DTWD1, DTX2, DTX3, DUS1L, DVL3, DXO, DYNC2H1, DYNC2I1, DYRK1A, DZIP1, E2F4, E4F1, ECHDC2, ECM2, ECPAS, EDEM3, EED, EEFSEC, EFHC1, EFTUD2, EGFR, EHBP1, EHBP1L1, EHMT1, EIF3B, ELAC2, ELL, ELL2, ELMOD2, ELMOD3, ELP2, EMC1, EML3, EML4, ENC1, ENDOV, ENO2, ENOSF1, ENPP1, ENTPD4, EOGT, EP300, EP400, EPC1, EPM2AIP1, EPN2, EPS15, EPS15L1, EPS8L2, ERBB2, ERBIN, ERCC3, ERCC5, ERCC6L2, ERICH1, ERLIN2, ESCO1, ETNK1, ETV6, EVC, EVL, EWSR1, EXOC1, EXOC3, EXOC4, EXOC5, EXOC7, EXOSC10, EZH1, F3, FAAP100, FADS2, FADS3, FAM110B, FAM111A, FAM120B, FAM133B, FAM13A, FAM13B, FAM193B, FAM20A, FAM219B, FAM234A, FAM53C, FAM91A1, FAP, FAR1, FARP1, FARP2, FASTK, FAT1, FAT4, FBN1, FBRS, FBXL20, FBXL4, FBXL7, FBXO11, FBXO22, FBXO31, FBXO42, FBXO44, FBXO9, FBXW11, FCHO2, FER, FGD6, FGFR1, FGFR1OP2, FHIP1B, FHIP2A, FHIP2B, FHOD3, FIP1L1, FKBP15, FKBP5, FLCN, FLNB, FLYWCH1, FMNL2, FMNL3, FNBP1, FNBP4, FNDC3A, FNDC3B, FNIP1, FNIP2, FOSB, FOXJ3, FOXK1, FOXP2, FRA10AC1, FRMD4A, FRS2, FRY, FRYL, FST, FUBP1, FUS, G2E3, GABBR1, GAK, GALK2, GALNT10, GALNT5, GALNT7, GAPVD1, GARRE1, GART, GATAD1, GATD1, GBF1, GCC2, GCFC2, GCN1, GGA1, GGA2, GGT7, GIGYF1, GIT2, GK5, GLG1, GLIS3, GLS, GLYR1, GMPPA, GNPTAB, GOLGA3, GOLGA4, GOLGA8A, GOLGA8B, GOLGB1, GON4L, GOPC, GORASP1, GPALPP1, GPAT4, GPATCH2, GPATCH2L, GPATCH8, GPBP1, GPC1, GPCPD1, GPR107, GPR180, GPS2, GRAMD1A, GRIPAP1, GRK2, GSK3B, GTF2H1, GTF2I, GTF3C1, HARS2, HCFC2, HDAC10, HDAC6, HDAC7, HDAC8, HEATR1, HECTD1, HECTD2, HECTD4, HELZ, HELZ2, HERC1, HERC2, HERC4, HEXA, HGF, HGS, HGSNAT, HIBCH, HIPK2, HIPK3, HIVEP1, HMCN1, HMGCS1, HMGXB3, HNRNPH1, HOOK2, HOXB3, HOXC6, HP1BP3, HPS4, HSPG2, HTT, HYCC1, HYCC2, IARS1, IBTK, ICE2, IDUA, IFFO1, IFI44, IFI44L, IFRD1, IFT81, IGF1R, IGF2R, IL16, IL17RA, IL4R, ILF3, INF2, ING5, INO80D, INPP4B, INPP5F, INPPL1, INTS1, INTS3, INTS6, INTS8, INTU, IPO9, IQCB1, IRAG1, IRAK4, IREB2, IRF3, IST1, ITCH, ITFG2, ITGA1, ITGA11, ITGA5, ITGAV, ITGBL1, ITPR1, ITPR2, ITPRID2, ITSN2, IVNS1ABP, JAK2, JMJD1C, KANSL1, KANSL3, KAT2A, KAT6A, KAT6B, KAT7, KATNAL1, KATNBL1, KAZN, KBTBD2, KCTD13, KCTD9, KDM2A, KDM4A, KDM4B, KDM5A, KDM5C, KDM6A, KDM7A, KHDC4, KHNYN, KIAA0232, KIAA0319L, KIAA0930, KIAA1217, KIAA1755, KIDINS220, KIF13A, KIF1B, KIF3A, KIFC3, KIRREL1, KIZ, KLC1, KLF12, KLF7, KLHL42, KLK4, KMT2A, KMT2C, KMT2D, KPNA1, KRABD5, KRIT1, L3HYPDH, LAMA2, LAMA4, LAMB1, LAMB2, LARP4, LARP4B, LATS1, LBR, LCAT, LDLRAD4, LEMD2, LEMD3, LENG8, LHFPL2, LIMA1, LMBR1, LMBR1L, LMO7, LNPEP, LONP1, LONP2, LONRF1, LPCAT1, LPGAT1, LPIN1, LRBA, LRCH1, LRCH3, LRIG1, LRIG2, LRIG3, LRP12, LRP5, LRP6, LRRC28, LRRK1, LTBP3, LTN1, LUC7L, LUC7L2, LUC7L3, LYPLAL1, LYST, LZTR1, LZTS2, MACF1, MAFG, MAFK, MAML2, MAN1B1, MAN2A1, MAN2C1, MANBA, MAP3K2, MAP3K4, MAP3K6, MAP4K3, MAP4K5, MAPK14, MAPK8, MAPK8IP3, MAPKAPK5, MARF1, MARK3, MAST2, MAST4, MATR3, MAU2, MAVS, MBD3, MBD5, MBD6, MBNL1, MBNL2, MBOAT2, MBP, MCC, MCM3AP, MCM7, MCU, MDM2, MDM4, MDN1, ME3, MECP2, MED13, MED13L, MED14, MED15, MED24, MEF2A, MEGF6, MEGF8, MEIS1, MEIS2, MEIS3, METTL17, METTL3, MFN1, MFSD12, MGA, MGRN1, MIA3, MIB2, MICAL1, MICALL2, MICU2, MIDEAS, MIGA1, MINDY3, MINK1, MIS18BP1, MKLN1, MKNK1, MLH3, MLLT10, MLLT3, MLLT6, MLXIP, MMP16, MMS19, MNAT1, MOB3B, MOGS, MON1B, MON2, MORC3, MOSPD2, MOV10, MPDZ, MPHOSPH8, MPRIP, MRC2, MRI1, MRNIP, MRPS25, MRPS31, MRPS5, MRRF, MRS2, MRTFA, MRTFB, MSH3, MSI2, MSL1, MTA1, MTA3, MTCL2, MTERF4, MTF2, MTG1, MTHFD1L, MTMR11, MTMR3, MTMR9, MTOR, MTR, MTREX, MTSS2, MTUS1, MUS81, MX2, MXD4, MYCBP2, MYO15B, MYO1E, MYO6, MYO9A, MYO9B, MYSM1, MZF1, N4BP1, N4BP2L2, NAALADL2, NAB1, NABP1, NADSYN1, NAGLU, NAIP, NAPRT, NARF, NASP, NAT9, NAV1, NAXD, NBAS, NBEAL1, NBPF1, NBPF15, NBPF19, NBPF9, NCBP3, NCKAP5L, NCOA2, NCOR2, NDEL1, NECAP1, NEDD4, NEDD9, NEK1, NEK9, NELFCD, NEMF, NF1, NFAT5, NFATC2IP, NFATC4, NFKBIZ, NFX1, NGLY1, NHLRC2, NHLRC3, NHSL2, NIN, NIPBL, NISCH, NKD2, NKTR, NLGN2, NLRC5, NLRP1, NNT, NOTCH1, NOTCH2, NOVA1, NOX4, NPC1, NPEPPS, NPIPB5, NPLOC4, NR2C1, NR2C2, NRBP2, NRDC, NRDE2, NRP1, NRP2, NSD1, NSD3, NSF, NSMAF, NSMF, NSUN2, NSUN5, NT5C2, NTM, NUAK1, NUFIP2, NUMA1, NUMB, NUMBL, NUP107, NUP133, NUP153, NUP160, NUP214, NUP42, NUP58, NUP98, NXF1, OBSL1, ODF2, ODF2L, ODR4, OFD1, OGA, OGT, OPA1, OSBPL10, OSBPL2, OSBPL5, OSBPL9, OSGEP, OSMR, OTUD4, OTUD5, OTUD7B, OXSR1, P3H1, PABPN1, PACS2, PANK3, PARP10, PARP14, PARP4, PARP6, PARP8, PARP9, PATL1, PAWR, PBRM1, PBX2, PBX3, PCBP4, PCDH7, PCED1A, PCF11, PCGF3, PCM1, PCMTD1, PCMTD2, PCNX1, PCNX3, PCNX4, PCSK5, PCSK7, PCYT1A, PDCD6IP, PDE4D, PDE4DIP, PDE7A, PDGFRB, PDLIM7, PDPR, PDS5A, PDS5B, PDXDC1, PEAK1, PER1, PER2, PER3, PEX26, PGM3, PGS1, PHACTR4, PHC1, PHC2, PHC3, PHF10, PHF12, PHF14, PHF20L1, PHF21A, PHIP, PHKB, PHLDB1, PHLDB2, PHTF1, PHTF2, PHYKPL, PI4KA, PIAS2, PIAS3, PIBF1, PIEZO1, PIGQ, PIK3C2A, PIK3C3, PIK3CA, PIK3R1, PIKFYVE, PILRB, PIP4K2B, PIP5K1A, PISD, PITRM1, PKD1, PKN2, PLA2R1, PLAGL1, PLCG1, PLD1, PLEKHA1, PLEKHA2, PLEKHA5, PLEKHG1, PLEKHG2, PLEKHH2, PLEKHH3, PLEKHM1, PLEKHM2, PLOD2, PLOD3, PLXDC1, PLXDC2, PLXNA1, PLXNA3, PLXNB2, PLXNC1, PLXND1, PMM2, PMS1, PNISR, PNKP, PNN, PNPT1, POFUT2, POGK, POGLUT1, POGZ, POLG, POLI, POLK, POLL, POLM, POLR2J3, POM121, POM121C, PPFIA1, PPFIBP1, PPIL2, PPIP5K2, PPM1F, PPM1K, PPME1, PPP1R10, PPP1R12B, PPP1R12C, PPP1R13L, PPP1R37, PPP2R3A, PPP2R5C, PPP3CB, PPP3CC, PPP4R1, PPP4R3A, PPP6R2, PPP6R3, PPWD1, PRDM2, PRDM6, PRICKLE1, PRICKLE2, PRKAA1, PRKAB2, PRKCI, PRKD3, PRKG1, PRMT2, PRMT7, PRP4K, PRPF3, PRPSAP1, PRR14L, PRRC1, PSD3, PSEN1, PSME4, PSPC1, PTAR1, PTBP2, PTBP3, PTCD3, PTGIR, PTGR3, PTK2, PTPDC1, PTPN12, PTPN13, PTPN14, PTPRD, PTPRF, PTPRG, PTPRK, PTPRM, PTPRS, PTPRU, PUM2, PURA, PUS7L, PWWP2A, PXDN, PXN, QSER1, QTMAN, QTRT1, R3HDM1, R3HDM2, RAB11FIP2, RAB3GAP2, RABEP2, RABGAP1, RABGAP1L, RAD50, RAF1, RAI1, RALGAPA1, RALGAPB, RALGPS2, RANBP2, RAP1GDS1, RAPH1, RASA1, RASA2, RASAL2, RASGRF2, RB1, RBFA, RBM10, RBM25, RBM26, RBM28, RBM33, RBM39, RBM5, RBM6, RBSN, RC3H1, RC3H2, RCBTB2, RCOR3, RECK, REL, REPS1, RERE, RESF1, REV1, REV3L, RFNG, RGL2, RHBDD3, RHBDF1, RHOBTB1, RHOJ, RHOT1, RHOT2, RIC1, RICTOR, RIF1, RIGI, RIMKLB, RIOK3, RIPK1, RLF, RLIM, RNF111, RNF115, RNF144A, RNF168, RNF170, RNF19A, RNF213, RNF216, RNF217, RNMT, RNPC3, RNPEPL1, RORA, RPAP2, RPGRIP1L, RPRD1A, RPRD1B, RPS6KB1, RPS6KC1, RRAGB, RRBP1, RREB1, RRN3, RSAD1, RSAD2, RSRP1, RUFY2, RUFY3, RUNX1, RUNX1T1, RUNX2, RUSC2, RXRB, RYK, S100PBP, SACM1L, SACS, SAFB2, SALL4, SAMD4A, SAMD4B, SAMD8, SAMD9L, SART3, SATB1, SBF1, SBF2, SBNO2, SCAF11, SCAF8, SCAP, SCARF2, SCFD1, SCMH1, SCML1, SCO2, SCYL2, SDCCAG8, SEC24A, SEC24B, SEC24C, SEC24D, SECISBP2, SEMA3C, SEMA4C, SEMA5A, SENP5, SENP6, SENP7, SERINC5, SESN1, SESN3, SESTD1, SETBP1, SETD2, SETD5, SETDB1, SETX, SF1, SF3B1, SFPQ, SFSWAP, SFT2D2, SFXN1, SGCD, SGIP1, SGMS1, SGPL1, SGSM2, SGSM3, SH2B1, SH3PXD2B, SH3RF1, SH3YL1, SHLD2, SHOX2, SHPRH, SIK2, SIN3B, SIPA1, SIPA1L1, SIRAL2, SKIC2, SKIC3, SKIL, SLAIN2, SLC12A4, SLC12A7, SLC16A2, SLC20A1, SLC20A2, SLC25A12, SLC25A13, SLC25A27, SLC25A36, SLC25A37, SLC25A46, SLC27A1, SLC27A3, SLC2A11, SLC2A3, SLC30A6, SLC35B3, SLC35B4, SLC35E1, SLC35E2B, SLC35E3, SLC35H1, SLC36A1, SLC37A3, SLC38A10, SLC38A2, SLC38A5, SLC38A6, SLC39A10, SLC41A2, SLC46A3, SLC4A2, SLC4A7, SLC5A3, SLC6A6, SLC7A2, SLC7A6, SLC8B1, SLCO3A1, SLF2, SLFN11, SLMAP, SMAD2, SMAD4, SMARCAD1, SMARCD1, SMARCD2, SMARCD3, SMC5, SMC6, SMCHD1, SMG1, SMG5, SMG6, SMG7, SMG9, SMPD4, SMTN, SMURF2, SNAPC3, SNED1, SNRNP70, SNX13, SNX14, SNX19, SNX29, SOAT1, SON, SORBS1, SOS1, SPAG9, SPATA20, SPATA6, SPATS2, SPECC1, SPEN, SPG11, SPG7, SPIDR, SPPL2B, SPTLC2, SREBF1, SREBF2, SREK1, SRF, SRFBP1, SRGAP1, SRGAP2, SRPX2, SRRM2, SRRT, SRSF10, SRSF11, SRSF4, SRSF5, SRSF6, SS18, SSBP2, SSH1, SSH2, ST3GAL1, ST6GAL2, ST7, ST7L, STAG1, STAM2, STARD13, STARD9, STAT2, STAT3, STAT5B, STAT6, STEAP2, STIM1, STK11, STK3, STK38, STK38L, STK4, STON1, STRA6, STRIP1, STX16, STX17, STXBP5, SUCO, SUGP2, SUN1, SUPT20H, SUZ12, SVEP1, SYMPK, SYNE1, SYNE2, SYNGAP1, SYNJ2, SYNRG, SYTL2, SYVN1, TAF1, TAF1D, TAF2, TANC1, TANC2, TAOK1, TAOK2, TAOK3, TARDBP, TARS3, TASOR, TASOR2, TASP1, TBC1D10B, TBC1D12, TBC1D22A, TBC1D23, TBC1D2B, TBC1D4, TBC1D8B, TBCD, TBCK, TBK1, TBL1XR1, TBX18, TBX2, TCERG1, TCF12, TCF25, TCIRG1, TCTN3, TDRD3, TEAD1, TEAD3, TELO2, TENM3, TENM4, TENT2, TET2, THADA, THBS1, THBS3, THEM4, THOC2, THUMPD2, TIA1, TIAL1, TJAP1, TLE4, TLN2, TM9SF4, TMEM131, TMEM132A, TMEM168, TMEM175, TMEM184B, TMEM214, TMEM234, TMEM245, TMEM259, TMEM260, TMEM39A, TMEM41B, TMEM50B, TMEM63A, TMEM87B, TMEM91, TMX3, TNFAIP2, TNFAIP3, TNFRSF10B, TNFRSF19, TNKS, TNKS2, TNPO2, TNPO3, TNRC18, TNRC6A, TNRC6B, TNRC6C, TNS2, TOGARAM1, TOM1L2, TP53BP1, TPCN1, TPP2, TRA2A, TRABD, TRAF5, TRAK1, TRAM2, TRANK1, TRAPPC11, TRAPPC12, TRAPPC6B, TRAPPC8, TRIM22, TRIM23, TRIM25, TRIM26, TRIM27, TRIM33, TRIM38, TRIM56, TRIO, TRIP10, TRIP11, TRIP12, TRMT1, TRMT10B, TRMT11, TRMT2A, TRMU, TRNT1, TRO, TRPC4AP, TRPM7, TRPS1, TRRAP, TSC1, TSC2, TSC22D2, TSHZ2, TSPYL2, TSTD2, TTBK2, TTC14, TTC17, TTC19, TTC28, TTLL3, TTLL7, TUBE1, TUBG2, TUBGCP2, TUBGCP6, TULP4, TUT4, TUT7, TXNDC11, TYK2, U2SURP, UACA, UBA5, UBA6, UBA7, UBAP2, UBE2G2, UBE3A, UBE3B, UBE4A, UBE4B, UBN1, UBN2, UBP1, UBR1, UBR2, UBR3, UBR4, UBR5, UBXN7, UGCG, UGGT1, UGGT2, UHRF2, UIMC1, ULK3, UNC5B, UNK, UNKL, UPF1, UPF2, UPF3A, URGCP, USP15, USP3, USP32, USP33, USP34, USP36, USP4, USP40, USP42, USP46, USP47, USP48, USP53, UTP6, UTRN, UVRAG, VCAN, VEGFA, VEZT, VMP1, VPS13A, VPS13B, VPS13C, VPS13D, VPS35L, VPS36, VPS37A, VPS39, VPS45, VPS52, VPS53, VPS8, WASHC2C, WASHC4, WDFY2, WDFY3, WDR11, WDR26, WDR27, WDR36, WDR37, WDR43, WDR5, WDR55, WDR59, WDR6, WDR70, WDR73, WDR81, WDR86, WRAP73, WSB1, WTIP, WWC2, WWP2, XAF1, XPC, XPO1, XPO4, XPO6, XPO7, XRN1, YEATS2, YJU2B, YLPM1, YPEL2, YTHDC2, ZBED5, ZBTB1, ZBTB20, ZBTB25, ZBTB35, ZC2HC1A, ZC3H11A, ZC3H14, ZC3H7A, ZCCHC8, ZDHHC17, ZDHHC21, ZDHHC7, ZEB1, ZEB2, ZER1, ZFC3H1, ZFHX4, ZFP90, ZFPM2, ZFTRAF1, ZFX, ZFYVE16, ZFYVE27, ZKSCAN1, ZMIZ2, ZMYM2, ZMYM4, ZMYM5, ZMYND8, ZNF117, ZNF160, ZNF195, ZNF207, ZNF217, ZNF224, ZNF226, ZNF280D, ZNF292, ZNF3, ZNF302, ZNF326, ZNF33A, ZNF37A, ZNF384, ZNF394, ZNF431, ZNF445, ZNF451, ZNF493, ZNF496, ZNF506, ZNF512, ZNF518A, ZNF532, ZNF592, ZNF609, ZNF618, ZNF638, ZNF644, ZNF655, ZNF721, ZNF75A, ZNF76, ZNF791, ZNF800, ZNF827, ZNF83, ZNF84, ZNF862, ZNF875, ZNF91, ZNHIT6, ZRANB1, ZRANB2, ZSCAN18, ZSWIM8, ZZEF1
